Paper: PMC5987482 (part 12 of 15)
Source: Rummagene, which extracts columns of genes from supplementary tables. Genes are given as human symbols even where the study used another organism, and not in the table's order.

Column: 12864_2018_4810_MOESM6_ESM.xlsx-comb_NonRisk_down-Unnamed_9; 12864_2018_4810_MOESM6_ESM.xlsx-NonRisk_up_Down-Unnamed_2
Genes (1321): PCDH19, LCE2B, FXYD6, FSTL4, SORCS1, PLXNA4, ZNF385B, CASTOR2, ENO4, MYPN, RRAS, BEAN1, MME, OASL, TMEM37, ZNF354C, BTBD19, KSR2, TUBA8, PCP4, SCARF2, KLHL2, IGFBP4, FAM117B, AFF3, C14orf39, ANGPT2, ARHGEF5, ACOX3, STRA6, LY6D, CNTFR, EPS8L2, LCE1D, IGSF11, ADRA2A, C1QTNF3, EN1, RAB9B, TOX, H2BC15, ANKS3, LRP1B, DNER, STXBP6, NUDT17, NAT2, C3orf70, XAB2, IKBKE, UBE2NL, C19orf81, CFAP43, PLXND1, PPP1R26, BOLA2, SIM1, CAPG, RIBC1, TRPM3, CHRNA10, GRAMD1C, EFEMP1, GSDMA, MISO1, CD8A, C1S, HOXB8, COL21A1, MPDU1, SLC60A2, FER1L5, TMEM250, TMEM140, AGAP9, PKDCC, CENPI, GARIN5A, ZNF85, TMEM132E, GALNS, LMBRD2, TXNRD3, MYD88, ZNF540, CCDC180, GAN, TRAF1, PIP5K1C, MGAT5B, SPTLC3, DNAAF11, NOXA1, DNAH7, HSD11B2, USP35, CTNNBIP1, ISLR2, KRTCAP3, PDGFRA, TMEM200B, LAMA1, RGS5, PMF1-BGLAP, TMEM182, SERPINF1, PLBD1, KLHL3, PRELID3A, PNPLA4, ZNF487, SLC25A52, ENHO, HAND2, COL25A1, MST1R, KCNA7, RNF144B, STOML1, PGLS, AIRE, GAB3, DZANK1, CCK, VENTX, ADAMTS15, PECR, DNAAF4, PRAC2, MACROD2, LDAH, FBLN7, WNT4, STXBP1, MOB3C, IFFO1, SCEL, GRIK4, MACROH2A2, ZNF524, COL6A2, VAMP8, YBX2, TMEM8B, TM4SF20, ZCCHC18, DPYSL4, FCHSD1, CDH1, IQCJ-SCHIP1, GDNF, ST6GALNAC5, UBE2L6, FOXE1, MTHFSD, SULT2A1, ZNF98, LBX2, POLD1, ROBO3, PPM1M, FOXN4, H2AC21, ZNF141, SLC16A13, H2BC5, EMCN, TCP10L, C1RL, ATOH7, DSG1, BCL3, IRF4, ATP1B4, NRBP2, C5, CAMKV, BIN3, RAB3A, IRF5, CAMK2B, APBA3, FRG2C, LIPT2, OR51E2, ANKMY1, MNMIP1, B3GALT4, SYT16, CR1L, LIF, LIMD2, CCDC40, CPXM1, KIAA1958, GAL3ST4, SFRP2, TCEAL7, BAGE5, CCDC87, GRINA, NR6A1, PGAP3, ZNF441, EPB41L1, CD70, KRT1, GFI1, BMP3, KLK7, PNMT, TNS4, ACSS1, GFRAL, TAF1L, RAB6B, ABCB4, TBXT, HAAO, NMU, ANKRD24, HMX2, KCTD19, PAQR5, SHISA4, CYB561, KLHL24, CH25H, MACROD1, PGAM2, TMEM74B, FOXA2, BFSP1, PDK4, MYOM3, HDX, PRR27, ABHD1, TSPAN19, NLRP3, ACADS, ZNF506, NLRP8, TAT, H4C2, C1orf54, ENTREP1, FAM156B, CAMK2N2, SDR42E1, CCDC22, GNG7, RANBP3L, SYCE2, CBX8, KDM8, HOXA2, GPR137C, HLF, DYNLT2, CERKL, LCE1C, ITGA8, RTN4R, OSCP1, PUS10, IL12A, LCE5A, BSPRY, H4C5, DRC12, ZNF93, MYL11, APOL6, CXCL1, FMO4, NYAP2, AMPD3, AKNA, PIR, ZBTB46, MAOA, PRICKLE3, CSPG5, VEGFC, COL6A1, SLC5A5, NUTM2D, SLC37A4, KRABD2, CFAP53, ZNF736, ASAP3, PCDHB16, NTF3, SLC9A5, HLA-DQB1, AGBL2, SHD, TEX22, GPR173, ZER1, DNAJC25-GNG10, ASB4, ADAMTS4, SVEP1, MCF2L2, NHLH2, GBGT1, TRO, ZNF846, GPHA2, SPATA33, DNLZ, SBK1, TNFAIP2, ING2, RIGI, PIH1D2, ACP7, NOS3, IRS4, ZNF287, PPP1R42, FAM50B, PLA2G4E, ANXA9, TLE6, SRPX, DENND2A, ZNF653, RAPGEF4, ABLIM2, RASSF7, NEK10, STON1-GTF2A1L, KPLCE, ASB9, ANKRD23, NIPAL2, MVD, ADM5, RIPK4, CFAP251, SHISAL1, HS6ST3, GPR155, ZNF682, CELSR3, SNCAIP, PLEKHB1, ARHGEF35, SRGAP2B, CYP2C18, ZDHHC22, GDF9, NR1H2, LRRC37A, IGSF10, DAPK2, COL27A1, SPTSSB, ZNF439, EMID1, ZNF225, CSGALNACT1, MAGIX, SMN1, SLURP1, DNAJC25, CRYM, ZNF28, MARK4, ACE, ZNF208, SLC30A10, LRRC75A, CTSZ, CFAP61, HFM1, PTK2B, B4GALNT4, PRDM7, GPR85, STON1, SLC2A10, HCST, NAIP, RHBG, CPNE7, DAPL1, SLC11A1, DECR2, RIBC2, USB1, ALDOC, ASB11, PIK3IP1, DNAJC28, ARRDC4, F8A3, PPP1R16A, ARHGAP24, ASB16, PJVK, SHROOM2, ARHGDIG, C4B, MGMT, ADAP2, ANK1, CAPN5, UNC5B, TMEM45B, CBR3, FOXD3, EFCAB6, TMSB15B, DPH1, ZNF90, KLF17, GRHL3, NIPAL1, SLC47A1, HMCN1, REM2, CTF1, SAMD9, CCDC73, ARMC3, PAQR4, BOC, SDR16C5, MAPRE3, RASSF2, TAS2R20, NXPH2, HTR3A, FHIP1A, SMTNL2, CRYGD, CIMIP2A, ZNF491, JAK2, ACSF2, FRMPD2, ENPP5, LNX2, N4BP2L1, SGPP2, ADRA1B, PRR15, RIMBP3B, PUDP, PCDH11X, PHF2, ADCY7, PRPH, DNASE1L2, PKP1, ZNF296, PGBDF, CTSK, MIEF2, SYNC, CTU1, ZNF83, ZNF611, ANKRD13D, STYK1, RNF207, H2BC11, HMG20B, NOTCH4, DAAM2, MYLK4, RAB20, RNASE1, C2orf42, LRCH3, DAND5, STAT6, WDR24, C21orf58, TFDP3, PALM, DMRT2, PARP14, LNP1, CLDN7, SCUBE2, FBXL16, CPEB1, MAP1LC3A, CCNO, CACNB1, ZNF433, ADHFE1, C8orf34, TRPM6, ZDHHC8, PRAF2, LAMP3, ERAS, TMEM176B, SRGAP3, GPRASP1, IL18R1, CLHC1, SYNGAP1, WDR93, ZNF486, MRO, RENBP, ANKRD40CL, LRRK2, IGSF9, ICAM1, H2AC20, CD52, NUP62CL, PEX11G, SDC4, ZNF320, NALF2, FBXO41, SHC3, CYBB, NCCRP1, DHDH, MLH3, TMEM184A, PSMB9, KIF16B, B3GNT9, CFAP300, REC8, AQP4, WFDC8, TMEM63C, POU3F1, LY96, RBP4, ACP3, AMY1A, TXNIP, ZNF688, ZCWPW1, FAM149A, IGFBP6, RNF215, DORIP1, CA11, LY6K, AKR1C2, PRRT1, PPP1R3F, TIRAP, ABCA7, SCN8A, S100A16, MTSS1, ATP8A2, L3MBTL4, GPR37, GADD45G, IRAK4, ASPSCR1, FBN1, TTC21A, FANK1, DNHD1, DDX60L, TWSG1, ZNF493, SPATA18, SACK1B, NAA35, DYNLRB2, PCDHA9, PPP1R3C, NANOS3, IL17RC, ECHDC3, TMEM79, NAAA, DENND4C, GRIP2, PRRT2, SCARA3, ZNF385C, MMP15, PRICKLE4, MPZL3, TEDDM1, FBXO15, RGCC, STX11, HVCN1, WDR72, CRYAB, AP3B2, SERPINB4, MTCL2, MAOB, DDX60, TRAPPC14, FICD, EOMES, SPATA2L, ITPRID1, PLK3, ZNF724, DYNC2LI1, CRB3, PRR4, H2BC17, MAPK15, NR4A1, RCAN2, DMRT1, EFCAB13, RFX2, ADAMTSL3, FBXL8, SLC10A4, DHX35, ZNF470, MAN1C1, CYP7B1, RPS9, PRXL2B, IL22RA1, MAMSTR, HAGHL, IFI16, AKR1C1, ITGA11, RLN1, ECT2L, MPIG6B, GK, RDH12, TBC1D16, MROH8, TLR3, EPHB6, NALCN, MAST4, ODF4, ZNF518A, NKX2-3, PLAU, HOPX, DYRK3, ITGA3, SEMA5B, ZNF792, PHYHIPL, BBOF1, LMTK1, SFRP5, DLL1, RNF208, UBTD1, HYDIN, ZNF75D, SACK1G, LRRC34, HSD17B6, MTMR8, MAPK4, GNB3, HSF2BP, HMSD, ZNF700, TPPP3, SLC45A4, CDC42BPG, THBD, PRSS3, TMEM44, TPRG1, ANKEF1, AMT, RAB5IF, PGF, THBS3, ITGA7, ANKRD22, RAB27B, ING1, USP51, PRND, LPL, STARD10, SS18L1, SNPH, THAP8, AMY2B, MYZAP, PLEKHF1, H2AC1, BRINP2, R3HDML, RSPH4A, FBXL2, PIEZO2, SPINK2, UNC5CL, ELMOD3, ZNF703, PDZK1, ADAMTS1, ABAT, CNN1, TFAP4, C19orf73, ST6GALNAC3, CYP2S1, RD3, HSD17B14, WDR97, MKX, C2CD4A, SPIN2B, IFI6, SNED1, GJC3, PAX7, DCDC1, SPAG17, NRGN, PMFBP1, SLC44A3, PMAIP1, PRAG1, ATP6V1B1, RAMP1, DCLK2, MAPK11, NLRP12, ZNF497, DLK2, CASKIN2, ARAP2, CLMB, SLC8B1, CRLF1, TRIM66, NTM, RDH16, SEC24B, ARVCF, ZNF160, DUSP28, PRELP, RHBDL3, SLC4A8, ZNF844, ST6GALNAC1, PGGHG, SMARCA1, CYP2U1, STK32C, ADRB1, TP53I3, TMEM266, PARVB, GBX2, AMOT, PDZD2, TSPAN11, KRT222, PGM5, COL26A1, PLEKHG6, POU2F2, MTCL3, OVOL2, DEMA1, HPCAL1, MEIG1, SEZ6L2, NEB, ZBTB7C, ZNF546, PLCD1, FAM167A, KIFC2, SLC16A9, OXTR, ZC3H6, FGD3, TIGD4, AMIGO1, KDF1, MGRN1, TBC1D8B, RIPOR2, IFIT2, ZNF578, IGSF8, TESMIN, VAV2, NOS1, PEX6, ELMO3, H2AC19, SLAMF6, ZNF737, RASSF4, MESP1, EFCAB5, GRB7, TMEM217, MAP6, ZNF253, FAAH2, EMX2, METRNL, WWOX, PPFIA4, CLCN2, CLCN6, SMAD6, CDK18, CLIP3, HRH1, AGBL3, KIF5A, ZSCAN32, STX1A, SPACA5, ZNF814, ATP1A2, RASAL1, ZNF468, CFAP221, MAP3K12, ILDR2, LPAR6, CNNM2, ZNF239, TMEM178A, IDNK, ZNF793, RAB43, TSPAN9, CTNND2, IGFL2, USP20, TNFRSF19, PCSK9, ZNF114, CCDC157, NHLRC1, LAMA5, MYLK, MAPK8, KCNE4, ZNF43, FREM1, ZNF280B, SCUBE3, FAM162B, LY6G6C, BTBD8, GPSM1, WASHC1, CCL22, SSH3, RAB33A, ZIK1, LSS, WNT16, CCDC39, LSMEM1, SNTG2, NMNAT3, EFNA3, SORBS3, POLN, TAF7L, PDE9A, SUMF1, ADGRG4, GDPD3, HFE, FRMD5, C22orf23, PCDH1, MCTP2, DDX25, RIMS2, TBX4, ECM1, SERINC2, DOT1L, KCNE3, MAGED4, TGFB1I1, KLRK1, GOLGA6L1, TTLL11, TRPC1, INS-IGF2, LMO2, PLEKHM1, USP54, SEMA6B, ST6GALNAC2, MC5R, ZNF816, HPD, PLCB2, MEI1, NFAM1, WNK3, CSNK2A2, TMEM134, ZG16, CIART, MAPK8IP3, FAXDC2, RINL, SULT1C4, ADPRH, ETNPPL, PREX1, PHLDB3, ZNF860, OAS3, SRC, NHSL1, NOG, CABCOCO1, ZNF718, ZNF808, SBSN, ACER2, TEKT3, FUZ, EPSTI1, C11orf71, APOE, SYBU, KICS2, UNKL, MOCOS, DEPDC4, CXCL17, TMEM63A, H2BC14, SPSB2, ZKSCAN2, AVEN, PLEC, CPED1, SNX21, KRTDAP, DGKH, SYN2, RASSF9, ZNF554, PDE4B, RAD51D, CRPPA, RAB19, TMEM74, H4C8, SLC9A7, DKK3, ZNF492, HOXD3, ZNF600, PRKN, ENPP2, PRSS8, RAB40C, MPL, CCDC146, CLOCK, BOLA2B, TCEAL2, CUL7, IRF6, APBB3, CNRIP1, SERPINB9, OLIG1, OLFML2B, CISH, RSPO3, MATN2, TTLL3, CLUL1, ADORA1, SULT1A1, MAMDC4, CDYL2, PPP1R3E, LOC728392, ITGAX, LCE2C, TMEM200C, APOF, ZNF667, SOX6, CYSRT1, NME5, JHY, TM7SF2, ZBTB20, ZNF677, ATXN7L2, BARX1, RPS4Y1, TRPV1, SLC16A4, ZNF816-ZNF321P, APBA1, HDAC11, C16orf95, MX1, HACD2, UTY, ZNF583, RNF144A, SLC4A5, MYCN, NCMAP, RNF32, CORIN, MPG, PPEF2, LEKR1, NTRK2, ADGRB2, CIMAP3, ZBED6, NDST4, GAS7, CARD6, EVA1A, TRPM8, ZNF597, ATP8B1, PRSS53, PALMD, DCHS1, GPHRB, RBP7, PFKL, B4GALNT1, TMC6, PSKH1, ZNF528, NT5E, CCDC9B, NPC1L1, CC2D1A, ZNF275, PDE1B, THEM5, TIFA, WDR31, SOCS2, SOWAHB, FXYD6-FXYD2, SYNPO2, ZNF619, ODAD1, SOX5, THBS4, MEFV, PKNOX2, MAP3K15, ADGRF5, PCSK4, CARD9, ZMYND10, NOTCH1, INVS, SYDE1, PGBD4, BARHL2, TCTN2, RAB39A, ARHGEF25, HMX1, RAB11FIP3, SOX18, ZNF584, SYNDIG1, NGEF, FOXQ1, LRRFIP2, ZFP28, NEMP2, ANKRD37, ALKBH6, POSTN, MINAR1, VIPR2, IMPG2, ZNF117, SPATA6, BRICD5, CD74, ETFBKMT, SLIT1, ZNF681, CFAP263, C10orf67, CCNA1, PLEKHH3, ATOSB, H4C16, ZIM3, ARMCX4, PPP2R3B, SLIT3, SULT1C2, ICOSLG, IL20RB, CCDC170, RBM43, CLEC16A, TDRD7, ZFPM1, HTRA1, FAM110C, ARFRP1, FMN1, FFAR2, CCDC110, HIP1R, ZNF525, AGER, SNAI2, PARP3, CDH3, DNAI7, APOA1, KIAA1549L, NOL3, ZFP42, RBP1, BMPER, MSH5, TRIM36, SPINK4, HAS2, DEFB1, SPMIP8, ACCS, DND1, HLA-DPB1, SIGLEC11, PAOX, ZNF878, ZNF572, NINL, PLAC1, CFAP90, AK9, ZNF436, BHLHE22, DYNLT2B, ZNF391, ZNF883, CAVIN4, C20orf96, NSUN7, TMBIM1, HMGCLL1, TUBGCP5, AZGP1, KCNN3, FAM86B1, ZBTB47, PLEKHH1, MUTYH, HSD17B13, TUBB4A, ABTB1, LEP, H4C1, WFDC3, NEK11, TRIM7, H2AC18, SYNGR4, RABEP2, ZNF334, CR2, BMERB1, CABP5, CERS4, G6PC2, LRRC17, PCDHGC3, FAM20A, GLI2, VPS37D, H2BC18, OCEL1, TFEB, NR5A2, VAV3, ZNF91, SCFD2, HLA-DRA, EIF3C, PRR19, NBEAL1, FAS, ATP2A3, ZNF726, MAP2, ZNF423, ECEL1, PKIG, GGTLC2, TSPAN4, ST8SIA6, ALDH2, PIP5K1B, ZFP41, PRIMA1, ETNK2, CFAP299, CRIP1, CFAP57, CLIC5, ZNF747, FGF23, CDHR1, DNAJC4, DNAAF19, CLCN5, DSC1, EPHX2, GPR78, SH3RF3, GSC, IFT140, MVB12B, BIVM-ERCC5, SYTL1, NTS, SORBS1, KIAA1755, ACOT4, LRRC73, PXYLP1, CHMP6, HYAL2, RAD9B, DNMT3A, ZNF135, GK3, PDE6B, DNAJB5, AKAP19, LMO1, NHLRC4, SLC35D2, RGS20, CXCL12, SYCE3, CFAP70, ZNF165, CKLF, VAMP5, UBOX5, TUBB3, RBKS, ZKSCAN4, CUZD1, RNPEPL1, VAX2, PC, DCUN1D3, PTPRM, DENND6B, TCEA2, ZNF558, ZNF189, CCNI2, ATP7B, PSMB8, ZNF813, HIF3A, ZNF862, PLAT, ENKD1, GREB1L, PLCG1, UPK1A, RILP, PCDHA10, ZNF443, KIF5C, SLC9B1, TCN2, VPS9D1, ODAD4, KIRREL1, CARF, KLF7, WFDC12, RAB39B, TMEM253, FBXO36, IGFBP7, ZNF20, NUDT8, ZDHHC23, PAK3

Column: 12864_2018_4810_MOESM6_ESM.xlsx-comb_NonRisk_down-Unnamed_13
Genes (52): MACROH2A2, SRC, LAMB2, C1S, H2AC18, HLA-DQB1, COL2A1, THBS3, H2AC19, H4C5, H2BC15, H2AC21, H2BC17, HLA-DPB1, SHC3, VEGFC, ITGA7, H4C1, MYL11, H2BC11, ITGA11, H4C8, ITGA3, H2AC20, H2BC18, C4B, COL6A1, THBS4, LAMA5, H2BC5, BAD, LAMA1, MYLK4, H4C2, PAK3, PIP5K1C, H2BC14, ITGA8, H4C16, VAV2, PARVB, COL6A2, MYLK, PGF, VAV3, ID1, H2AC1, PDGFRA, C5, PRKCB, HLA-DRA, MAPK8

Column: 12864_2018_4810_MOESM6_ESM.xlsx-NonRisk_up_Down-Unnamed_9
Genes (44): PNN, PPP1CB, PPP2R3C, SEH1L, EIF1, DDX6, CNOT7, EIF2B4, PPP2R2B, PABPC3, EIF5, NCBP2, EIF3H, EIF4B, XPO5, NXF1, CYFIP2, CNOT10, BCL2L2-PABPN1, EIF3D, GSPT2, ENO1, XRN1, ACIN1, SKIC2, SMG5, POP1, EIF4A1, HSPD1, EIF1AX, GEMIN2, CPSF2, CPSF7, HSPA9, RAE1, ELAC2, DCP1B, THOC3, CPSF3, CASC3, PNPT1, PRMT5, ALYREF, PAN3

Column: 12864_2018_4810_MOESM6_ESM.xlsx-comb_Risk_up-Table_S6_Haplotype_specific_gene_enrichment_analyses_based_on_re-extracted_DEGs_of_the_CCHCR1_cell_lines_Combined_Risk_upregulated
Genes (1087): OVGP1, RAD9A, TVP23A, UEVLD, PRMT9, RAB39A, ZNF879, HYDIN, NAT2, FIBIN, MED15, PRR23A, POLR3B, SMYD3, BNIPL, SLC4A7, GDPD1, CLMP, CC2D2B, SPNS1, CLCN4, DHODH, ATP6V0D2, ZNF670, TRMT2A, SKIC2, CACNB4, SERHL2, PTPN23, BSN, DCAF13, CDR2L, GAR1, ZNF695, ABHD18, EHD3, WDR74, EDNRA, MAGOH, PIK3AP1, MRPL10, FASTKD1, SLC8A1, MINK1, PCDH11Y, GABRA5, TSEN15, FOXI3, DDIAS, BEGAIN, IMP4, ESR2, ZNF551, MRPL22, KLF10, KRT13, URGCP-MRPS24, WDPCP, FAM184B, CYP1A1, BEX5, DPF2, SPHK2, CNTNAP1, EPHA6, DGKQ, TRIM29, DNLZ, RPS4Y1, LCE2B, ANXA8L1, ACTC1, XYLT1, PRPF31, TMEM62, MYO1E, EPB41L4A, TMEM145, ITGB4, TENT5C, RAD52, GPX8, MRPL2, BRME1, ACOT11, ZNF420, COMMD10, TMEM171, OMA1, TTL, TTBK2, VSIG1, PKNOX2, RAB26, FAM131B, ZNF347, CDC123, C12orf43, TSHZ2, PROK2, ALDH3B1, CACNA1H, LRRN4CL, SESN3, S100A7, SLC75A1, ATE1, ADISSP, MAP2K5, MTHFD2, TEDC1, EPPIN, UTP15, IKZF2, NFKB1, CHAC1, NFKBIZ, LGALS4, PLA2G15, MBNL3, RRS1, SELL, MCIDAS, AMBRA1, VAMP1, WDR73, RAB30, TFEB, CR1L, LZTS1, TCN2, SH3RF2, RPF2, ZNF169, MIPOL1, TBKBP1, PWWP3B, H2AC14, CENPM, SCN1B, RETSAT, TNS2, PRKCD, XYLB, RPL37, PDE6A, ASMTL, MCM5, FPGT-TNNI3K, ITGB5, TNFAIP3, EPS8L1, SLC27A5, ENPEP, TIPE3, CCDC74B, ZBTB16, PRKX, VWDE, TP53AIP1, PEX2, PES1, EIF2A, TGFBRAP1, AP5Z1, DCAF8L1, CNGB1, SALL3, PLCXD2, PSMA6, RSPO2, KCNK2, USP43, TNFSF12-TNFSF13, BBS12, ZNF789, IL17RC, DDI2, ADCK1, KCNB2, RNASE7, PDIA5, C1orf53, PSMB10, HLF, KANK4, PLPP5, BIN1, HMGN5, FAM156A, SCN2B, MVK, NSMCE2, SUGT1, IL32, LY6G6D, MYC, ERN1, TNFSF9, PPP1R13B, SYT1, SSX2B, BOP1, MAGEB10, HOMER3, LTB4R, SRM, LRRC45, UQCC4, ZNF415, CCDC62, ZRANB3, DRC3, ASL, SNX15, PLEKHO1, NUDCD1, BTF3, HAL, HEATR5B, HSPA1L, TRPV2, GALNT5, HMOX1, TLL2, VEGFB, C5orf63, DSG3, PRKD1, KLK10, KCNJ14, SLC22A17, MRPL23, FHIP2B, EFNA3, INSM1, UNC79, LAT2, GRB14, ZNF19, CHDH, ZNF69, PGR, WDR41, ANKDD1A, TUBA4A, DTX4, DNAAF6, ACVR1, METRNL, ZNF80, PPP1R42, KRTAP21-2, SPSB4, APOBEC3H, EPHA5, CASKIN1, TRMT61A, EIF2S1, SIDT1, BRAF, DDX1, ZNF696, ZNF454, NAGS, DEPTOR, RASGRF2, UTS2B, MAP1LC3B2, SLC25A34, ZNF444, GFER, SEC14L5, EOMES, PPID, KLHL28, MRPL40, ABHD14A, RORB, PTAFR, FAM227B, ALS2CL, GADD45B, PFN4, SLC24A2, CASP10, DUS2, SPTSSA, FAM110A, DAGLA, WDR46, PPP4R4, NECTIN4, PRDM14, SNN, ST8SIA4, BCAR3, GSDMD, SLC25A19, PALM2AKAP2, RAD51B, UBIAD1, CCDC7, GALNT13, MC2R, BRIX1, SNX33, SEC14L4, LRRC36, DOHH, FST, EXOSC5, SH2D5, COL1A1, GCNA, OXNAD1, ROR1, SRXN1, SOX5, IRF3, MAPKAPK3, LRRN1, RNF19B, NWD1, CEBPB, TAF13, SMN1, OSBPL7, SLC43A1, NOPCHAP1, BANP, PLIN5, SLC45A3, SPDYE5, LRRC27, NECAB3, CCDC17, SOSTDC1, RPS10, KLF7, VRK2, MBLAC1, INPP5D, ZSCAN20, TACSTD2, UBLCP1, ZBTB17, LRRC2, F3, HCN3, ABCC2, KAT5, CYP3A4, EAF2, ENTPD1, CEP170B, GALNT16, DOCK6, EXT1, GSTT2B, CRISPLD2, CFAP69, SPRYD7, RSPH1, NANOGNB, ZKSCAN7, AFMID, TNIP3, CDC42BPB, IL4R, RHEBL1, DEF6, PCBP4, DLX1, TMEM150A, SPC24, NR2F1, RSL24D1, HLA-DMB, SLC15A2, EGLN3, DGAT1, CELF4, SLC7A6OS, DSEL, BCLAF3, LRP2BP, VSNL1, FLNB, DDX47, ITPKA, SH3BP5L, DUSP8, TTC27, TNR, ABHD8, GLB1L3, P2RX7, E4F1, ZNF550, HDAC10, HLA-DOA, MORN1, SSR3, EREG, KLLN, NELL2, APRT, ROBO2, CMSS1, HLA-DQA1, CITED1, AHDC1, STXBP5L, CHORDC1, CCHCR1, CBS, B3GAT1, STEAP1, PAK5, PDSS2, AKR1D1, NIFK, TEC, CNOT3, S100A7A, AGO3, LIN52, SIK1, SFRP5, SERP1, ZNF777, GCC1, PSMD3, LRRC37A3, IMPDH2, TXK, NR1H4, CCL27, CORO7-PAM16, MAN2A1, NPM1, ZFHX2, RAB42, BLOC1S2, PRDM16, FRS3, ITGB1BP2, SCG3, PDE3A, SMIM3, ZNF543, NEGR1, PLCXD3, NCKAP5, IFI27, RPS19BP1, STAMBPL1, RABEP2, PRKAG2, CHODL, SF3A3, LFNG, PDX1, KHDRBS3, SLC5A2, KCNQ2, SNU13, FAM124A, MTFP1, TIGD5, VIPAS39, HHIP, ZNF282, SLC25A28, SLC25A29, NKX3-2, DDX41, TATDN1, ATRIP, ACTG2, BDNF, SLC30A8, KRT6A, RFXANK, RAET1G, SPRR1B, TRIM72, RPP40, NME1, TNFSF15, GLS2, PDF, SLC1A2, ANKK1, ASAH2B, CPNE9, MDH1B, FAM149B1, KIF5A, ESRRG, EMILIN2, OSGEP, ACTA1, ETV4, CCT5, BAG2, FLYWCH2, TRAF1, PTCH2, THEM5, COL16A1, TMCC2, TLN2, PI3, ZNF484, SHISA2, NME1-NME2, BOLA1, SRA1, BOD1L2, CTF1, KLB, DDX60L, RIMBP3B, NAP1L2, XBP1, ZNF408, SYP, COQ2, KIAA0825, SELENOM, FAM120C, NGDN, CD44, RBM3, FOXD2, NBPF11, FAHD2B, DYNLL2, KLHL4, PVALB, EEF1AKMT1, TLCD4, OR11A1, TIPIN, ZNF813, CALHM6, CD52, SGK3, ABCB9, FABP5, FBXL22, SERPINI1, NIP7, ATP8B2, CMPK2, ARHGEF25, TNFAIP2, FABP6, ZNF79, LRRC37A2, NUAK2, MAP1S, SOX7, HDGFL2, LAMC3, GLIPR1, COTL1, KLRC3, TUBA4B, CAPNS2, FNTA, SOX12, TINAGL1, VDR, RANBP3, ARSF, PPP1R3F, DDX49, PANX1, SERPINE1, VN1R2, NKAIN1, PELI3, FAM133A, RCC1, CHRM3, AIPL1, NRG4, STC2, PRAG1, EPN3, SLC2A4, GDA, CABP4, LRP5, PTPRB, ABCD2, GPD1, DENND3, CLEC4C, SIN3B, PLCB3, IQCH, ITPA, MAB21L1, C11orf96, ATG4D, GPR37L1, GIGYF1, REEP6, TRIM6-TRIM34, ZNF668, ZNF7, FBXL6, PALMD, CLK1, EIF1AY, SCNM1, TUBGCP2, NPAP1, PAQR4, SERPINB2, SH3PXD2A, DPP6, KCNH6, MICOS10-NBL1, SYPL2, RFPL4A, PADI2, CARMIL2, SPAG17, DNAAF2, PITPNC1, CXCL17, MTHFD2L, CDH7, OXCT1, UBALD1, PLCL1, PF4V1, PLA2G2D, CUX2, INTU, CNIH3, ODAD3, GLI1, TRIAP1, ICAM3, CRIPTO3, MAP1A, CPS1, ALKBH7, RCN3, EIF3H, ACTR3C, SULT1A2, ZNF865, NES, RRP15, GDF6, TRNT1, SLC13A4, CNIH1, PACRGL, FBXL12, TMEM100, LYPLAL1, BCAT2, PPP1R2B, MFSD2A, ERCC8, AKR1B1, PLD6, H2BC14, PLA2G10, ADORA2A, SAMD15, MACROD2, ABCG1, NDUFAF3, ATP6V1E2, TRIM47, SNCG, MRPS23, ZBTB12, CCDC71, PAPOLB, FBXL19, SLC39A1, PDCD2L, CRTAM, ENPP6, CYP4V2, CACNA2D2, ZNF589, SLC14A1, POU5F1, MFAP3L, TNIP2, PDCD11, MYH3, GAS2L3, HTRA4, TGDS, DNAAF3, C1orf141, TNIK, TMED8, LILRB1, TPPP, XRRA1, MAGIX, SLC7A5, CALCB, PPP1R1A, ANKRD34B, FUT9, PPP1R14D, TOX, SLC6A20, SIX1, FKBP8, CAMKK2, TDRD6, STK10, NOL11, CD36, RANBP10, CYB561D1, ZG16, ZDHHC14, ATF7IP2, PTGFR, SPANXN5, PTRH2, SDCBP2, SPX, E2F8, FARSB, TAGLN, CHAC2, DNAH14, S100A4, SLIRP, PRAME, TIGD6, THSD1, MGLL, TMEM191C, LGALS7B, BTNL9, FBXL16, NPPC, NAPRT, MCAT, NPAS3, TMEM236, GZF1, SDHAF3, MRPL1, LRRC73, LDB3, NCOA2, ZBBX, MRGPRX3, ADAM33, DSG1, TMEM186, TRIM62, MEGF11, SZT2, AP4B1, SMIM43, ZNF559, MUC22, COL9A2, PTGER3, VPS4A, SEMA6C, RPS27L, G0S2, ZNF630, TLR6, RAPGEFL1, PADI3, C18orf21, TM6SF1, GPR176, CRABP1, IL1R1, IL2RA, SNTB1, CTSO, ZC3H12B, ABCB5, CERS1, ZBTB48, DCAF5, ARSJ, IAPP, EPHB1, PCDH10, PLD2, TM4SF1, STAR, ZFYVE28, ABTB2, APLF, ZSCAN5A, ADK, PF4, SLC9A9, SNAP25, NUPR1, COG8, TMEM266, LAT, FGL2, AMDHD2, CYCS, LDHB, C14orf93, TCHP, CCDC134, ATP5MC1, B3GNT4, SERPINB4, ZNF713, GREM2, CCDC86, COL13A1, CAMKK1, TMEM167A, ERN2, HAX1, CLNS1A, SLC43A2, PSTK, PRDX1, DUSP28, PSMB6, B3GNT3, LRCH4, PLA2G4A, KLHL29, PLPP1, ASPRV1, ZNF622, TTC1, TBX1, FBXO22, CHCHD10, HELB, TNFRSF12A, EGF, QRICH2, SLC35D4, ZP3, SEMA7A, DUSP7, CCND1, HTR3B, CLK4, LHFPL5, SEMA6D, NDST1, NMUR1, ZNF684, CPLANE2, ZNF778, SPATA24, SPINK6, KRTAP19-1, SPRING1, ARMC10, SLC44A4, SH3PXD2B, RBFA, WT1, MLST8, ZNF613, SYNPO2L, FCRL1, GPR153, REEP5, SLC24A4, PPM1J, MVP, ZNF526, PLXNC1, RBM12, BAIAP2, MCF2L2, CNNM4, CHCHD7, ARSB, SMOX, CNTNAP4, SYT16, DPF1, MRPL13, ZNF219, BDKRB2, C11orf68, SIX5, NKD1, IRGM, IFITM1, NXT1, MME, POC1B-GALNT4, INHBE, HECTD3, PRORP, HSCB, TMEM106A, PACRG, CNTN1, OLIG2, FAM171A2, NOP9, ZNF18, HYAL4, GALNT18, ODAD4, RIOK2, RTL10, ETV3, CACNA2D1, ECI1, VPS33A, CENPK, PLA2G4C, EMC9, ZNF317, RGS16, SCAMP1, ZBTB37, SLC12A3, GEMIN2, TSPAN2, WNK4, ST3GAL4, KCNMA1, PNPT1, ALX4, C22orf23, ZNF335, LRP1, LIN7A, H4C4, IL40, PCK2, IYD, INHBB, FAM168A, MYL5, A1BG, ADSL, MED25, BRSK1, GLB1L, CINP, ELP4, RPL36AL, METTL1, DAPK3, ZNF662, MRPS27, IL1A, TMEM59L, GPC2, THEM6, CCDC85A, EPHA3, PUSL1, HCAR1, DPYD, KLF16, SLC26A4, TUBGCP4, NEK8, ADRB2, ERH, FTL, ZNF488, METTL15, GBA1, RPUSD4, ATP2A1, TMED7-TICAM2, LRRC46, C6orf132, RPS6KA4, ANKS1B, DRC2, CCDC85B, LRFN3, NOX4, ARG2, GLI4, SGF29, NHERF2, FAM151B, PLGLB1, ERF, NAP1L3, PLLP, TIGD2, C1orf74, SUB1, TNFAIP8, TSNARE1, ARHGAP22, NAGPA, RFX1, DHRS2, TOP1MT, KMT5C, MRPL35, HDAC4, NALF2, FPGT, GHR, NDRG1, GFRA2, ZNF669, ATPSCKMT, DCAF6, ZNF251, TMPPE, ZBTB46, ADAP1, ROGDI, EFCAB10, WDR27, TRAIP, UBE2D2, IKZF5, RHOJ, SH2B1, MRPL34, TBX3, RAVER1, CRYZ, GTF2H2C_2, SERPINB7, ZNF827, PDHA2, EEF2KMT, TDO2, AXIN1, FOSL1, CD3G, C12orf60, HSD3B7, GJD4, SPON1, EIF3I, LMOD1, ABHD17A, EMP1, ZNF414, CYRIB, ZNRD2, CASP14, FOS, GALK2, BARX2, EPPK1, P2RY11, PCOLCE, PAICS, LHFPL6, GAMT, FCGBP, AVL9, PRKAB1, SYDE2, NPM3, ITGAL, PLCB4, CTH, EIF2D, IGSF1

Column: 12864_2018_4810_MOESM6_ESM.xlsx-comb_Risk_up-Unnamed_9; 12864_2018_4810_MOESM6_ESM.xlsx-Risk_Up_Down-Unnamed_12
Genes (1175): NES, FBXL19, INHBB, SPRING1, CCNH, FAM151B, PRDM16, HOXB6, FBXO22, DDX60L, KCNMA1, HTR3B, DGKQ, C11orf68, CHODL, AMBRA1, DOHH, CNOT3, BANP, ZNF669, PPP4R4, SLC25A34, TUBA4B, CAMKK2, CITED1, NXT1, UNC79, CHMP4A, NOVA1, EMP3, ZNF559, PPP1R1A, ZNF282, CEP170B, CLK4, VSNL1, SOX12, KAT5, TSPAN2, PLA2G2D, ZNF613, DPF1, CAPNS2, GDA, ADAM33, GREM2, TMEM191C, CYP3A4, PTGER3, CORO7-PAM16, YJU2, FTL, C6orf132, SERPINI1, ETV5, MORN1, PCDH11Y, TNFSF12-TNFSF13, ZNF813, ACTA1, SKIC2, RTL10, MTHFD2, ABCC2, ITGB1BP2, FBXL6, IL32, ST3GAL4, ERF, PWWP3B, LRRN1, TNFRSF12A, ABTB2, TLR6, PRAME, TNR, ALS2CL, ICAM3, RAB26, ALX4, IKZF5, NPAS3, TMPRSS11B, SPNS1, ZSCAN5A, SFRP5, MGLL, DNLZ, EREG, ZCCHC12, GBA1, AP4B1, SEC14L5, OXCT1, ISY1, PPP1R42, MIPOL1, UBE2D2, ZNF484, PLPP1, IKZF2, POPDC3, SEMA7A, EIF2S1, ZNF670, DPP6, TTBK2, OSBPL7, CDR2L, CLMP, ANXA8L1, BCAT2, TRPV2, SPON1, SALL3, KRTAP19-1, E4F1, ATP6V0D2, CHDH, CAMKK1, BZW2, C5orf63, ZNF69, FAM120C, SLC24A2, CTH, PLA2G15, EPPK1, NSUN2, TEDC1, AKR1B1, WDPCP, FOS, CASKIN1, ZNF777, NPPC, MFSD2A, RABEP2, PDIA5, NFKBIZ, TMED7-TICAM2, SLC25A19, ANKRD34B, VPS4A, MRPL34, RNF19B, PNPT1, MAP1S, KRT6A, DNAH14, PAQR4, NAP1L2, EPHA5, C12orf60, PSMA6, SLC8A1, ZBTB12, P2RY11, XBP1, ANKK1, SLC75A1, RPL36AL, RPP40, CYCS, URGCP-MRPS24, KLHL29, ARRB1, ITGB4, SOSTDC1, VN1R2, SCNM1, TDO2, ACVR2B, RPL34, PA2G4, LRRC37A2, KLF7, SLC45A3, ADISSP, ZRANB3, ODAD4, CDC123, APOBEC3H, NAP1L3, PRMT9, EPRS1, ROR1, ALDH3B1, LRRC27, TRIM29, CACNA2D1, GPC2, SERPINB4, TAF13, IL1R1, CYRIB, EPHB1, S100A7, MYH3, MTBP, R3HCC1, MRPL22, SULT1A2, SPHK2, PITPNC1, DDX47, NAGPA, DSEL, RPUSD4, GIGYF1, MARK2, PACRG, ZNF551, ATPSCKMT, GPR37L1, ELP4, SSX2B, IL17RC, ACOT11, LTB4R, PAK5, PLIN5, BEGAIN, RSPH1, PEX2, VWDE, POC1B-GALNT4, IMPDH2, TSNARE1, APRT, TRMT61A, INPP5D, B3GNT4, ZNF696, XYLB, ANKDD1A, POLR1C, NME1, FARSB, SLC44A4, ADAP1, SLC7A6OS, PRDX1, ACTR3C, DEF6, PF4V1, ARG2, GCC1, CNIH3, EXOSC5, ECI1, PPM1J, DDX1, TUBGCP4, CCDC17, COL13A1, ACTC1, MACROD2, MME, RAET1G, RAPGEFL1, ZFHX2, PSMB6, FABP5, ZNF622, UTP6, ARSF, MRPL10, HECTD3, IRGM, EPB41L4A, INHBE, PSMB10, MRPL13, EPN3, IL4R, MRPL1, TRIM47, GHR, P2RX7, PRKAG2, PPP1R2B, CALHM6, CCDC62, COG8, ZNRD2, ZNF684, SLC35D4, CHCHD10, TUT1, TNIP2, EIF2D, ENPEP, TFEB, VSIG1, ZBTB17, MAPKAPK3, CASP10, PACRGL, PF4, POU5F1, NKAIN1, SLC6A20, PLCXD2, TNS2, NEK8, TMEM266, PLPP5, ERN1, MTRR, TMEM67, ZNF789, TIGD2, SLC5A2, C18orf21, ZDHHC22, RFPL4A, SPX, CRABP1, RAB13, CD44, DAGLA, IFITM1, TVP23A, SNAP25, ST8SIA4, DUSP28, MYL5, ACVR1, MTHFD2L, PELI3, SLC25A28, SPDYE5, DENND3, CACNB4, PPP1R14D, CNIH1, SIX5, TCHP, GZF1, HAL, TCN2, RAB39A, S100A7A, FZD1, OVGP1, KIF5A, RIOK2, METTL2B, TIPIN, ATRIP, SPANXN5, DUS2, CCHCR1, DUSP8, KLB, CHAC2, SLC43A1, HSPA4, KIAA0825, FKBP3, IFI27, TIGD5, SNCG, RRP15, TNIK, LRFN3, HEATR5B, GDPD1, CD3G, LYPLAL1, PUSL1, SOX7, ZNF630, XPNPEP3, BCLAF3, HIP1R, HHIP, TMEM62, SLC12A3, TIMM8A, NOP9, PLCL1, RPS4Y1, DDX41, RBFA, AFMID, VPS33A, SAMD15, MRPL2, BAIAP2, CFAP418, SELL, PCK2, NUAK2, PLA2G4A, BAG2, GNPTG, CMSS1, SLC35E2B, KHDRBS3, COL16A1, PDCD11, ETV4, PCDH10, RPL37, RANBP3, WDR27, COQ2, GALK2, LAT2, TSHZ2, EIF3I, EDNRA, FOSL1, IL2RA, LDB3, FCGBP, BEX5, NPM3, BTF3, ZG16, TNFAIP8, NAGS, G0S2, EIF3H, EIF2A, MAGIX, ZC3H12B, FABP6, RIOX2, RORB, CENPM, NKD1, PRKD1, BIN1, TPPP, HMGN5, C1orf141, TRIM72, TNIP3, GJD4, SRM, OR11A1, SLC7A5, WNK4, SH3PXD2B, A1BG, RAD52, MRPL35, SYT16, MAP2K5, ATF7IP2, CBS, TGDS, WASHC2A, MOCS1, PLA2G4C, MEX3A, PLGLB1, DRC2, ABCB5, ZNF420, BOP1, TAGLN, KLHL4, FST, ZNF543, FAM133A, CCDC136, ARHGAP22, PSMC6, TEC, ATP5MC1, EGLN3, PPP1R37, LHFPL6, ERN2, GSDMD, ABCG1, TUBGCP2, VDR, BARX2, TLL2, TENT5C, RPS27L, CELF4, SCN1B, NSMCE2, SDHAF3, POP5, AVL9, SLC13A4, ZBBX, LIN52, SPRYD7, SH2D5, WDR41, CYP1A1, PRKCD, ZSCAN20, ZNF414, KRT13, TBKBP1, MRGPRX3, SMOX, ZNF347, MAP1A, TMEM167A, METRNL, TOX, UBIAD1, MRPS23, TATDN1, FAM131B, GEMIN2, TMEM59L, CCT5, TTL, ZNF454, LIN7A, CXCL17, CTF1, CC2D2B, GFRA2, ZKSCAN7, FAM124A, FAHD2B, LILRB1, SHROOM4, ZNF335, NOX4, NAT2, LGALS7B, INTU, SPATA24, TMEM145, MRPL23, SNN, SPINK6, ARSJ, AIPL1, DEPTOR, MRPS5, BDKRB2, DNAAF3, ZEB1, TRNT1, MUC22, CCDC74B, CLCN4, C22orf23, CNTNAP1, QRICH2, CENPK, ZDHHC14, DOCK6, RPS10, EIF1AY, PDX1, WDR74, GAS2L3, EAF2, NECTIN4, ENTPD1, EOMES, LRRC37A3, GAR1, XYLT1, ASAH2B, IL40, GALNT18, CD52, CASP14, NUDCD1, SIDT1, GLI1, PTRH2, NECAB3, NOL12, PLA2G10, MDH1B, KCNH6, STK10, CDC42BPB, NOPCHAP1, MAB21L1, FASTKD1, SHISA2, ZNF778, NOP16, SZT2, ZNF662, CCDC86, ABHD8, SYPL2, RAVER1, OMA1, SYT1, GRB14, OSGEP, SIN3B, POLR2F, RRS1, GAMT, PLLP, TMEM150A, RAB42, ZNF80, CRTAM, PDE3A, SGK3, RASGRF2, CPS1, STAR, RCN3, GLB1L3, BLOC1S2, KLRC3, KLK10, SNTB1, B3GAT1, FBXL22, ZNF550, CRYZ, PPP1R3F, CACNA2D2, UEVLD, SLC25A29, MAN2A1, CEBPB, GLB1L, TXK, KCNQ2, ZNF879, ADORA2A, FPGT, ZFAND1, NME1-NME2, PDHA2, MRPS27, FUT9, NUDT11, MAP1LC3B2, VRK2, CCND1, SMIM43, MEGF11, ZNF488, CRISPLD2, BTNL9, CD36, SYNPO2L, EGF, PDF, TMED8, NPM1, ARSB, PADI3, GALNT16, QDPR, PPRC1, EEF2KMT, RBM3, TRIAP1, HSD3B7, ATP6V1E2, PLXNC1, ZNF7, SCN2B, RPS19BP1, GALNT5, NKX3-2, AHDC1, GALNT13, ESRRG, HCN3, CFAP69, MED15, EEF1AKMT1, PI3, KLF16, GPR153, CYB561D1, LCE2B, COL1A1, PVALB, SLC2A4, CNGB1, GADD45B, SERP1, ZNF865, KLF10, ZBTB16, ASL, CMPK2, MLST8, PRKAB1, PRR23A, CERS1, RHEBL1, RAB30, TM4SF1, EHD3, BDNF, ABHD18, PKNOX2, PCBP4, STC2, C11orf96, TMEM236, ZNF19, ABCD2, ZP3, KCNJ14, NUPR1, HAX1, SPAG17, MYO1E, GABRA5, METTL15, PDCD2L, COMMD10, E2F8, MYOZ3, SEC14L4, PGR, IAPP, DHODH, BNIPL, CTSO, SERPINB2, IRF3, FKBP8, HYAL4, SEMA6C, KRTAP21-2, STEAP1, ZBTB37, CLK1, PES1, ZNF713, FBXL16, MTFP1, SLIRP, RFX1, SF3A3, DHRS2, SH3RF2, HDGFL2, NBPF11, KCTD6, CCNK, SLC14A1, C1orf53, ZNF668, SLC22A17, UTP14A, TGFBRAP1, LRRN4CL, SNU13, SNX33, SELENOM, THEM6, TMCC2, NCKAP5, ZNF526, KLHL28, CCDC59, IQCH, WT1, PRAG1, RBM15, LHFPL5, GCNA, EPHA3, DLX1, TNFAIP2, CHORDC1, VIPAS39, LRP1, BBS12, OLIG2, MC2R, SMIM3, HTRA4, PPID, SLC1A2, ESR2, SRXN1, NANOGNB, NDUFAF3, DSG1, RETSAT, DRC3, MYC, FPGT-TNNI3K, ZNF695, ADCK1, ATG4D, SERPINE1, UBALD1, STAMBPL1, DAPK3, GDF6, TRMT2A, TLN2, TNFSF9, GPX8, PAK1IP1, EPPIN, MFAP3L, HYDIN, NRG4, TSEN15, FBXL12, ATP2A1, METTL1, NEGR1, CCL27, CHRM3, FOXI3, FAM168A, NMUR1, DCAF13, SCAMP1, PTPN23, PSTK, GPR176, SERPINB7, UBLCP1, LRRC46, SLC4A7, SYP, NAPRT, AXIN1, GLI4, ZNF79, BRIX1, COL9A2, S100A4, NELL2, MRAP2, TIPE3, SERHL2, FAM149B1, AATF, LMOD1, TINAGL1, ACTG2, ZBTB48, CINP, ETV3, PRKX, GSTT2B, ALKBH7, NR2F1, ZNF219, DYNLL2, PAICS, ANKS1B, CCDC85A, MAGOH, TTC1, F3, PTAFR, SMYD3, NR1H4, UTS2B, ZNF408, DVL1, MCAT, TBX1, SIX1, TNFSF15, CALCB, CACNA1H, PAPOLB, EMP1, FRS3, ZBTB46, CLNS1A, INSM1, ABCB9, EFCAB10, ADRB2, ADK, LAMC3, ITPA, FAM184B, TMEM186, RAD9A, SCG3, PRORP, PTGFR, RFXANK, ZNF251, H2BC14, SEMA6D, NFKB1, ZFYVE28, OXNAD1, SLC39A1, RUBCN, GLIPR1, ITGB5, GPR82, PPP1R13B, ZNF18, NOB1, HSCB, PROK2, NIP7, MAGEB10, POLR3B, RSL24D1, EPS8L1, PLCB3, PALM2AKAP2, CDH7, ZNF444, ITPKA, PLEKHO1, PLCXD3, C1orf74, PSMD3, NWD1, BRAF, PLCB4, MICOS10-NBL1, PADI2, IL1A, PDE6A, ERH, CNTN1, SMN1, CHAC1, PFN4, SSR3, REEP6, TLCD4, CCDC134, TMEM106A, RIMBP3B, TIGD6, SLC24A4, ITGAL, FGL2, TUBA4A, THEM5, CR1L, ROBO2, CLEC4C, LYRM7, SYDE2, RCC1, IMP4, PCOLCE, PRPF31, DDIAS, TACSTD2, GMPR2, FLNB, HLA-DOA, FCRL1, DSG3, TM6SF1, ARHGEF25, HELB, HLA-DMB, ABHD17A, NCOA2, LRP5, TNFAIP3, KCNB2, MCIDAS, RPS29, FAM156A, CRIPTO3, RLIG1, C14orf93, AKR1D1, DDX49, SOX5, NGDN, WDR73, ZNF169, EPHA6, PECAM1, PLD2, TMEM100, PANX1, ZNF827, FAM171A2, COTL1, HDAC10, PALMD, SLC26A4, TRIM62, SRA1, LRCH4, RANBP10, BRME1, RHOJ, LRP2BP, SESN3, ODAD3, REEP5, DGAT1, ASPRV1, VAMP1, ATE1, EMC9, FNTA, FIBIN, ERCC8, EXT1, DTX4, H2AC14, HLA-DQA1, BCAR3, PDSS2, FOXD2, GLS2, BRSK1, MED25, UTP15, MRPS9, MVK, CABP4, TMEM171, TRIM6-TRIM34, KMT5C, ASMTL, HLF, SLC15A2, MINK1, MPI, MCM5, MRPL40, TRAIP, SLC43A2, SNX15, SH2B1, ZNF415, SPC24, IGSF1, FHIP2B, LRRC73, ZNF589, ABHD14A, NDRG1, CHCHD7, RPF2, DCAF8L1, KLLN, TMPPE, RBM12, SPSB4, SPRR1B, LGALS4, NSA2, MCF2L2, TP53AIP1, FLYWCH2, DUSP7, EFNA3, MRPS22, ZNF317, RGS16, H4C4, CPNE9, RNASE7, LRRC36, SLC9A9, PRRG4, IYD, PIK3AP1, NIFK, HDAC4, UQCC4, ENPP6, CPLANE2, MBLAC1, KANK4, CCM2, AP5Z1, STXBP5L, MVP, SPTSSA, SIK1, TDRD6, SLC30A8, NOL11, RPS6KA4, DCAF6, USP43, GTF2H2C_2, BOLA1, WDR46, KCNK2, TIMM9, GPD1, HMOX1, TBX3, LY6G6D, LAT, LFNG, TRAF1, LDHB, AGO3, LRRC45, NPAP1, CNNM4, LZTS1, VEGFB, CNTNAP4, NHERF2, RAD51B, CARMIL2, ADSL, DPF2, ACYP1, AMDHD2, SH3PXD2A, CCDC85B, APLF, BSN, CCDC71, SH3BP5L, ATP8B2, DDI2, DCAF5, LRRC23, ARMC10, XRRA1, NDST1, DPYD, C12orf43, PRDM14, CCDC7, MBNL3, LRRC2, SUGT1, SGF29, MRPL21, PHC1, HOMER3, ROGDI, EMILIN2, PTCH2, DNAAF6, SLC27A5, TOP1MT, B3GNT3, THSD1, RSPO2, SUB1, GFER, CYP4V2, ATXN1L, HCAR1, NALF2, PSMA3, HSPA1L, DNAAF2, FAM227B, CUX2, TTC27, SDCBP2, PTPRB, PLD6, BOD1L2, ARV1, FAM110A
